Paper: PMC9886283 (part 90 of 238)
Gene lists read by software from the paper's tables and supplementary files (Rummagene). Names were converted to human gene symbols, whatever the organism studied; row order is not kept.

Column: Table1.XLSX-target_module_dn_symbol-Unnamed_43
Caption: Click here for additional data file
Genes (2295): A2M AAAS AAGAB AAR2 AARS1 ABCC1 ABCD1 ABCE1 ABCF1 ABCF3 ABHD11 ABHD18 ABHD2 ABI2 ACADVL ACAT2 ACBD3 ACD ACHE ACKR3 ACLY ACOT9 ACTB ACTG2 ACTMAP ACTN4 ACTR2 ACTR3 ACTR5 ADA2 ADAM10 ADAM17 ADAM19 ADAM8 ADAMTS6 ADAMTSL4 ADAP2 ADCY3 ADCY9 ADGRA3 ADH5 ADI1 ADIPOQ ADM ADO ADORA1 ADPRH ADRA2A ADSL AFTPH AGAP2 AHCY AIRIM AK1 AK5 AKAP10 AKAP17A AKAP5 AKAP7 AKR1C3 AKR7A2 AKT1 ALAS1 ALDH1A3 ALDH1B1 ALDH5A1 ALDH7A1 ALDH8A1 ALDOA ALG13 ALG3 ALOX15B AMOT AMPD1 AMPD2 AMPH AMZ2 ANG ANGPT2 ANKRD1 ANO10 ANO2 ANP32B ANXA3 ANXA4 ANXA7 AP3B2 AP4S1 AP5Z1 APAF1 APBB3 APEX1 APLNR APLP1 APLP2 APOL2 APRT APTX AQP7 ARB2A ARF5 ARFGAP2 ARG2 ARHGAP1 ARHGAP29 ARHGAP4 ARHGAP44 ARHGEF12 ARHGEF15 ARHGEF2 ARHGEF3 ARHGEF4 ARID3B ARL14 ARL2 ARL6IP4 ARMCX4 ARNT ARNT2 ARPC3 ARPC5L ARPP19 ARSA ARSB ARSD ASAP2 ASB1 ASCC1 ASCC3 ASF1B ASIC3 ASL ASNSD1 ASPM ASRGL1 ASS1 ASTN2 ATAD2 ATF1 ATF5 ATF6 ATF6B ATG2A ATG5 ATG9A ATIC ATMIN ATN1 ATOSB ATP11B ATP1A2 ATP1A3 ATP1B1 ATP2A2 ATP2C1 ATP2C2 ATP5F1A ATP5F1D ATP5F1E ATP5IF1 ATP5MC2 ATP5ME ATP5MF ATP5MG ATP6AP1 ATP6AP2 ATP6V0B ATP6V1B2 ATP6V1D ATP6V1E1 ATXN7 AUNIP AURKA AURKAIP1 AVPI1 AVPR1A AXL AZGP1 B3GALT2 B3GALT4 B3GAT3 B3GNT3 B4GAT1 B9D2 BACE2 BAD BAG2 BAG3 BAG5 BATF BAX BAZ1A BBC3 BBLN BBS7 BBX BCAN BCHE BCL2L11 BCL2L14 BCL2L2 BCL7B BCL7C BCL9 BCLAF1 BDH2 BDNF BEAN1 BECN1 BEST1 BEX4 BICRA BIRC5 BLCAP BLMH BLNK BLTP1 BLTP2 BLVRA BLZF1 BMI1 BMP2K BMS1 BNC1 BNIP3L BOLA1 BOP1 BRD1 BRD3 BRD8 BRIP1 BRPF1 BSDC1 BTG2 BTRC BUB1 BUB1B BUD31 BZW1 C11orf24 C1QB C1QTNF1 C1RL C1orf21 C1orf35 C1orf50 C21orf91 C2CD5 C2orf42 C5orf15 C9orf78 CA2 CA4 CACNA1C CACTIN CADPS2 CALCOCO1 CALU CALY CAMK1G CAMSAP2 CANT1 CAP1 CAPN11 CAPN15 CAPN7 CAPZA2 CARHSP1 CASC3 CASK CASP9 CASS4 CAST CBFA2T2 CBLC CBLN1 CCDC102B CCDC134 CCDC28A CCDC59 CCDC69 CCDC86 CCDC88A CCDC93 CCL18 CCNA2 CCNB1 CCNB2 CCND1 CCND3 CCNG2 CCNI CCNL1 CCRL2 CCS CCT2 CCT3 CCT4 CD164 CD19 CD1E CD209 CD2AP CD3E CD44 CD81 CDA CDADC1 CDC123 CDC14A CDC20 CDC25A CDC25B CDC25C CDC34 CDC37L1 CDC42EP3 CDC45 CDCA3 CDCA8 CDH2 CDH9 CDIP1 CDIPT CDK1 CDK20 CDK3 CDK4 CDK5R1 CDK7 CDKL1 CDKL2 CDKN1A CDKN2AIP CDKN2D CDKN3 CDYL CEACAM1 CEBPB CENPA CENPF CEP135 CEP164 CEP192 CEP295 CEP70 CEP76 CERK CES2 CETN2 CETN3 CFAP20 CFAP410 CFAP44 CFAP69 CGGBP1 CGREF1 CHAC1 CHD5 CHERP CHI3L1 CHIC2 CHKA CHM CHMP4A CHMP6 CHN2 CHORDC1 CHPT1 CHST1 CHST3 CHST8 CIB2 CIRBP CISD1 CKAP5 CKMT2 CLCA4 CLEC4A CLEC7A CLIC1 CLIC3 CLIC4 CLIP3 CLN8 CLTA CLTB CLTC CMKLR1 CNIH1 CNKSR2 CNN2 CNOT7 CNOT9 CNP CNTN1 COA1 COA3 COASY COL4A3 COL4A4 COL8A2 COLEC11 COLQ COMMD4 COPS7A COPZ2 COQ6 CORIN CORO1A CORO1B CORO1C COTL1 COX15 COX16 COX7B COX8A COXFA4 CPE CPNE3 CPOX CPSF6 CRABP1 CRABP2 CREB1 CREBL2 CREG1 CRHR1 CRIP2 CRIPT CRK CRTAP CRYL1 CRYZ CSF2 CSK CSNK1A1 CSRP1 CST3 CTLA4 CTNS CTPS1 CTSA CTSF CTSG CTSL CTSO CTSV CUL2 CUTC CWH43 CYB5R4 CYBRD1 CYC1 CYCS CYP3A4 CYP3A5 CYP51A1 CYREN CZIB DAAM1 DAAM2 DAG1 DARS2 DAZAP1 DAZAP2 DBN1 DCAF16 DCHS1 DCK DCLK2 DCTD DCTN2 DCTN5 DCTPP1 DCUN1D1 DCXR DDAH1 DDB2 DDN DDT DDX10 DDX11 DDX39A DDX41 DDX42 DDX43 DDX46 DDX5 DDX54 DECR1 DENND1B DENND3 DENND4C DENR DEPP1 DFFA DGAT1 DHCR7 DHFR DHRS3 DHX15 DHX32 DHX38 DHX9 DIMT1 DIO1 DIPK1A DIPK2B DKK1 DKK2 DLGAP5 DLK1 DNAAF2 DNAH17 DNAJB1 DNAJB5 DNAJB9 DNAJC10 DNAJC28 DNAJC9 DNALI1 DNASE1 DNM1L DNM3 DNMT3A DOCK1 DPF3 DPM2 DPY19L4 DPYSL2 DRAP1 DRICH1 DROSHA DSC3 DSG2 DTL DUSP11 DUSP12 DUSP6 DUT DYM DYNLL1 DYNLT3 E4F1 EBNA1BP2 EBP ECD ECHDC1 ECHDC2 ECHS1 ECI2 ECPAS ECT2 EDC3 EDEM2 EDF1 EED EEF1A1 EEF1B2 EEF1D EFHD1 EFHD2 EFNB3 EFR3B EGFL6 EGR4 EHBP1 EHF EHMT1 EIF2B2 EIF2D EIF2S1 EIF3A EIF3B EIF3G EIF3I EIF4A1 EIF4A3 EIF4EBP1 EIF4EBP2 EIF5 ELAC2 ELAVL1 ELK1 ELL ELMO3 ELOB ELOVL1 ELOVL6 EMC6 EML1 EML2 ENDOG ENGASE ENO1 ENO3 ENOPH1 ENOX2 ENTPD4 ENTPD7 ENTREP3 ENY2 EOLA2 EPHB6 EPRS1 ERAP1 ERBB2 ERCC6L ERG28 ERH ERI2 ERI3 ERICH1 ERP29 ERP44 ESD ESRP1 ESRRA ETAA1 ETF1 ETFB ETS1 EVA1B EXD2 EXOSC9 EXT1 EXTL3 EYA1 EZH2 F10 F12 FAAP100 FADS1 FAF1 FAHD2A FAM117A FAM149A FAM216A FASN FASTKD4 FAT2 FAU FBL FBLN2 FBXL12 FBXL4 FBXL6 FBXO21 FBXO28 FBXO42 FBXO5 FCGBP FCGR2C FCN3 FDFT1 FDPS FDXR FEN1 FER FEZ1 FEZF2 FFAR3 FGF5 FGL2 FHL2 FIBP FILIP1L FIS1 FKBP10 FKBP11 FKBP15 FKBP1A FKBP3 FKBP4 FKBP5 FKBP9 FKRP FKTN FLOT2 FLRT2 FNBP1L FOLR2 FOLR3 FOSL1 FOXE1 FOXF2 FOXM1 FOXN1 FOXO3 FPGS FRG1 FSD1 FTL FUT1 FUT6 FXR2 FXYD1 FZD1 FZD10 FZR1 G3BP1 G6PC3 GAA GABARAPL1 GABRA4 GAL3ST1 GALK2 GALNT10 GALNT12 GALNT2 GAR1 GAREM1 GAS7 GASK1B GATD3 GCAT GCDH GCH1 GCK GDAP1 GDAP2 GDF15 GEMIN4 GFPT1 GFUS GGA3 GGCT GID8 GJA1 GJA4 GLB1 GLRX GLRX3 GLT8D1 GMDS GMEB1 GMPPA GMPR2 GNA11 GNA12 GNA13 GNAI2 GNAS GNB5 GNE GNG10 GNG11 GNG12 GNG4 GNPDA1 GOLGA5 GOLIM4 GOLT1B GON4L GORASP2 GPAA1 GPATCH2L GPATCH3 GPD1L GPD2 GPNMB GPR161 GPR162 GPR20 GPR3 GPR37 GPR37L1 GPX1 GPX4 GRAMD1B GRAP GRB14 GRIA4 GRIK1 GRIK4 GRIN1 GRM1 GRM5 GRN GRSF1 GSDMD GSPT1 GSS GSTM4 GSTZ1 GTF2A2 GTF2B GTF2E2 GTF3A GTPBP8 GYG1 H1-2 H1-3 H2AC6 H2AZ1 H2BC11 H2BC21 HACD1 HACD3 HADH HAGH HAPLN2 HARS1 HARS2 HAT1 HAUS4 HBP1 HCK HDAC1 HDAC2 HDAC3 HDAC5 HDDC2 HDGF HEATR3 HECA HEG1 HELZ HES2 HEXA HHEX HIC1 HIF1A HIPK1 HIPK2 HJURP HK1 HLA-B HLA-C HLX HMG20B HMGA1 HMGB2 HMGXB3 HMMR HNRNPA2B1 HNRNPAB HNRNPC HNRNPDL HNRNPF HNRNPH1 HNRNPM HNRNPR HOOK2 HOXA1 HOXA5 HOXB9 HPF1 HPRT1 HPS1 HRK HS1BP3 HS2ST1 HSD17B10 HSF1 HSF2 HSP90AA1 HSP90B1 HSPA8 HSPB1 HSPB3 HSPD1 HTATSF1 HTR1E IARS1 IARS2 ICA1 ICAM1 ICAM5 ICMT IER2 IER3 IFFO1 IFI27 IFNAR1 IFRD2 IFT140 IFT20 IFT52 IGF1R IGF2BP2 IGFBP4 IGSF3 IKBKB IKZF3 IL10 IL10RA IL12RB2 IL17RB IL18R1 IL22RA1 IL23A IL36G IL36RN ILK IMP3 IMPA1 IMPA2 IMPDH1 IMPDH2 ING2 INPP5A INSIG1 INSM1 INTS11 INTS13 INTS9 IP6K1 IPO13 IPO5 IPO7 IPPK IQCE IQGAP1 IQSEC3 IRAK1 IRAK4 IRF1 IRF4 IRF6 ITFG1 ITGA1 ITGA5 ITGAE ITGAV ITGB3BP ITGB5 ITGB7 ITM2B ITPK1 ITPR1 ITPRID2 JADE2 JAM3 JCAD JHY JMJD6 JPT1 JUP KANK2 KANK3 KANSL1L KANSL2 KARS1 KAT8 KATNA1 KATNB1 KATNBL1 KATNIP KCNA1 KCNC1 KCND1 KCNE4 KCNG1 KCNH6 KCNJ9 KCNK10 KCNK5 KCNMB4 KCNQ1 KCNV1 KCTD12 KCTD14 KCTD17 KDELR2 KDM4B KDM5C KDR KEAP1 KHNYN KHSRP KIAA0319 KIAA0319L KIAA0930 KIF14 KIF15 KIF17 KIF18A KIF20A KIF21B KIF2C KIF3C KIF4A KIFBP KIFC3 KLF11 KLHDC2 KLHL2 KLHL24 KLHL29 KMO KMT5B KPNA2 KPNA4 KRABD4 KREMEN2 KRR1 KRT10 KRT16 KRT32 KRT7 KRT75 KRT76 LAD1 LAG3 LAMB1 LAMB2 LAMP3 LAMTOR2 LANCL1 LARP1 LARP4B LARS1 LARS2 LASP1 LATS1 LBR LDAF1 LDB2 LDHB LDLRAD4 LGALS1 LGALS2 LIFR LIG1 LILRA5 LILRB2 LILRB5 LIMD2 LIMS2 LIPG LMBR1L LMNB1 LMNB2 LMO2 LNPEP LOX LPAR1 LPGAT1 LRIG2 LRP1 LRP10 LRP12 LRP6 LRRC14 LRRC20 LRRC23 LRRC32 LRRC40 LRRC61 LRRC8B LSM3 LSM4 LSM5 LSM6 LTBP4 LUC7L LUZP1 LYPLA1 LYPLA2 LYST LYVE1 MAB21L1 MACF1 MAD2L1 MAK16 MALT1 MAN1B1 MANEA MAP2 MAP2K7 MAP3K13 MAP3K4 MAP3K7 MAP3K9 MAPK1 MAPK1IP1L MAPKAPK2 MAPKBP1 MAPRE2 MAPRE3 MARK2 MARK3 MAST3 MATCAP2 MATK MATN2 MAU2 MB MBNL1 MBOAT7 MBTD1 MC4R MCM10 MCM2 MCM3 MCM5 MCMBP MCOLN3 MCTP1 MCUR1 MDH1 MED1 MED17 MED21 MED28 MEGF8 MEIS2 MEPCE MEST METTL1 METTL17 METTL4 METTL9 MEX3C MEX3D MGAT3 MGAT4A MGST2 MICAL2 MICALL1 MICU2 MIF MLEC MLF2 MLH3 MLLT3 MME MMP19 MMP2 MMP27 MMP28 MN1 MNAT1 MNS1 MOB1A MOB3B MOCS1 MOCS3 MOXD1 MPDZ MPPE1 MPZL1 MRFAP1L1 MRPL12 MRPL13 MRPL16 MRPL19 MRPL20 MRPL23 MRPL3 MRPL46 MRPL57 MRPS12 MRPS15 MRPS16 MRPS18A MRPS30 MRPS31 MRPS7 MS4A1 MSL1 MSL3 MTCL2 MTERF3 MTF2 MTFR1 MTG1 MTHFD2 MTHFD2L MTHFSD MTMR1 MTMR4 MTNAP1 MTOR MTRR MUL1 MUTYH MYBL2 MYC MYCBP MYCL MYCT1 MYL6 MYO15B MYO19 MYO1C MYO1E MZT2A NAB2 NABP1 NALF1 NAP1L1 NAPA NCAPG NCAPG2 NCAPH NCDN NCF4 NCK2 NCS1 NDC1 NDC80 NDEL1 NDOR1 NDUFA1 NDUFA3 NDUFB11 NDUFB7 NDUFC1 NDUFS2 NDUFV1 NEDD9 NELFCD NELFE NELL1 NENF NES NET1 NEURL1 NEUROD2 NF1 NFATC4 NFE2L3 NFIB NFIC NFKB1 NFKBIA NFKBIB NFKBIE NGFR NHLH2 NHLRC2 NIN NINL NIPAL2 NIPSNAP1 NIPSNAP3B NIT1 NIT2 NLRP1 NME4 NME7 NMI NMRK1 NOCT NOD2 NOL6 NOLC1 NONO NOP10 NOP14 NOP53 NOP56 NOTCH1 NOTCH4 NPC2 NPDC1 NPEPL1 NPEPPS NPM1 NPM3 NPTX2 NR2F6 NR4A1 NRAS NRDC NRDE2 NRIP1 NRP1 NRP2 NRXN3 NSA2 NSD3 NSDHL NSL1 NSMCE4A NTF3 NTHL1 NUBP1 NUBPL NUCKS1 NUCLEOLIN NUDCD3 NUDT1 NUDT18 NUP188 NUP37 NUP43 NUP62 NUP85 NVL NXF1 NXPH3 NXT1 OCRL OGFRL1 OGG1 OGT OIP5 OLFML3 OMD OPA3 OPLAH ORC1 ORC2 ORMDL2 OSBP OSBPL10 OSGEPL1 OTUB1 OTUB2 OVOL1 OXA1L OXSR1 OXTR P2RX1 P2RX5 P2RY1 P3H1 P4HB PABPC4 PACRG PAFAH1B1 PAFAH1B3 PAICS PAK3 PAK4 PALM PALS1 PAPOLA PAPOLG PAPPA PAQR4 PARP1 PARP11 PARP2 PARP8 PATZ1 PBX1 PBXIP1 PCBD1 PCBP2 PCDH8 PCDH9 PCDHA9 PCDHB11 PCGF2 PCGF3 PCM1 PCNA PCSK1N PCYT1B PCYT2 PDAP1 PDCD11 PDCD5 PDCD6IP PDE1B PDE3A PDE5A PDE6B PDHX PDLIM2 PDPR PDS5A PDSS1 PDZD7 PDZD8 PEBP1 PEG10 PEG3 PEMT PENK PEPD PEX13 PEX19 PEX5 PEX5L PFAS PFKFB3 PFKL PFKM PFKP PFN1 PGAM1 PGAP1 PGD PGLS PGM1 PGRMC1 PGRMC2 PHB1 PHB2 PHF10 PHF3 PHGDH PHIP PHKB PHKG1 PHLDA3 PHLPP2 PHYH PI4K2A PI4KA PIAS1 PIAS3 PIGC PIGK PIGN PIK3C2B PIK3R4 PIN1 PIP4K2B PIR PISD PITPNA PITRM1 PITX1 PKP3 PLA2G15 PLA2G4A PLA2G7 PLAA PLAAT1 PLAGL2 PLAT PLCB1 PLCB4 PLCH2 PLCL1 PLD2 PLEKHG3 PLEKHG6 PLEKHM1 PLEKHM2 PLGRKT PLK1 PLK2 PLN PLOD1 PLOD3 PLPBP PLPPR4 PLS1 PLXNA1 PLXNB2 PMM1 PMPCB PMS1 PNKP PNO1 PNOC PNP POGLUT1 POLA2 POLD4 POLE2 POLL POLQ POLR2E POLR2I POLR2L POLR3B POLR3D POMP POP1 POP4 POP5 POU3F3 PPA2 PPARA PPAT PPBP PPFIBP2 PPIA PPIE PPIF PPIH PPIP5K2 PPP1R37 PPP1R3A PPP2R1A PPP2R2A PPP2R3A PPP2R3C PPP2R5E PPP6C PPT2 PRAF2 PRAMEF10 PRC1 PRCP PRDM13 PRDX1 PRDX4 PRDX6 PRICKLE3 PRIM1 PRKAA2 PRKAB1 PRKAG1 PRKAG2 PRKCG PRKCSH PRKCZ PRKDC PRKG1 PRKRIP1 PRMT1 PRMT5 PROCR PRODH PROS1 PRP4K PRPF19 PRPF38B PRPF4 PRPH2 PRR5L PRR7 PRRC1 PRRC2B PRRG2 PRRG4 PRSS23 PSIP1 PSKH1 PSMA3 PSMA4 PSMA5 PSMA7 PSMB3 PSMB4 PSMB5 PSMB6 PSMB7 PSMB8 PSMC4 PSMD13 PSMD14 PSMD3 PSMD4 PSMD8 PSME1 PSME2 PSMG1 PSMG2 PSRC1 PTBP1 PTCH2 PTDSS1 PTGER3 PTGIR PTK2 PTMA PTPN1 PTPN12 PTPN13 PTPN2 PTPN9 PTPRH PTPRN PUF60 PUM2 PUM3 PWP1 PXDN PXMP2 PXN PYCR1 PYGL QKI RAB17 RAB36 RAB5A RABAC1 RABIF RACGAP1 RACK1 RAD23A RAD51 RAD54L RAD54L2 RAD9A RAE1 RALA RALB RALYL RAMP2 RAN RANBP6 RAP1GAP2 RAPGEF3 RASA1 RASGRP1 RASL11B RASL12 RASSF2 RASSF7 RBBP4 RBKS RBM10 RBM23 RBM3 RBM34 RBM41 RBMS2 RBPJ RCN1 RCN2 REC8 REEP1 REL RENBP REXO4 RFC2 RFC3 RFNG RFX3 RFX7 RFXANK RGCC RGP1 RHBDF1 RHBDL1 RHEB RHOA RHOC RHOH RHOT1 RIBC2 RIC8A RIMS3 RIPK1 RLIG1 RLN2 RNASE6 RNASEH2A RNF10 RNF41 RNF6 RNH1 RNMT RNPS1 ROCK2 RPA1 RPA4 RPAP1 RPAP2 RPIA RPL12 RPL13 RPL22 RPL23A RPL24 RPL27A RPL28 RPL30 RPL31 RPL32 RPL34 RPL35A RPLP0 RPN1 RPN2 RPP30 RPRD2 RPRM RPS13 RPS14 RPS15A RPS17 RPS24 RPS27 RPS27A RPS29 RPS3A RPS4X RPS4Y1 RPS5 RPS6 RPS6KA1 RPS6KA6 RPS8 RRAGA RRAS2 RRM1 RRM2 RRP1 RRP15 RRP1B RRP9 RSAD1 RTF1 RTL8C RTN2 RTRAF RUSC1 RUSF1 RUVBL1 S100A13 S100A14 S100A6 SACK1E SACM1L SACS SAE1 SALL1 SAP30 SARAF SATB2 SAV1 SBNO2 SBSPON SCAMP3 SCAMP5 SCAND1 SCARB1 SCD SCG5 SCGB1D2 SCN3A SCN3B SCNN1D SCP2 SCRN1 SDC1 SDC3 SDC4 SDHA SDHAF3 SDHB SDR39U1 SEC24C SEC61A1 SEH1L SELENOW SEMA3C SEMA4A SENP3 SEPHS1 SEPHS2 SERBP1 SERGEF SERP1 SERPINA1 SERPINB6 SERTAD3 SESN1 SETD1B SETD5 SETD6 SETDB1 SF3A3 SF3B1 SF3B5 SFI1 SFPQ SFXN1 SGCA SGCB SGCE SGCG SH2B3 SH2D2A SH2D3A SH3BGR SH3BP5 SH3GL2 SH3GLB1 SHANK2 SHB SHCBP1 SHLD2 SHMT1 SHMT2 SIGLEC8 SIKE1 SIL1 SIRT3 SIRT4 SIRT5 SIRT7 SIT1 SKA1 SKIC2 SKIC8 SKP1 SLBP SLC12A9 SLC20A2 SLC22A17 SLC22A5 SLC25A1 SLC25A10 SLC25A13 SLC25A3 SLC25A32 SLC25A36 SLC25A5 SLC25A6 SLC26A2 SLC2A4RG SLC2A6 SLC2A9 SLC31A2 SLC35B1 SLC35E2B SLC38A1 SLC38A7 SLC39A14 SLC3A2 SLC4A3 SLC4A4 SLC52A1 SLC52A2 SLC5A6 SLC61A1 SLC6A16 SLC6A8 SLC8A2 SLC8B1 SLIRP SLK SLTM SMAD2 SMAD7 SMAGP SMARCA2 SMARCA4 SMARCAL1 SMARCC1 SMARCE1 SMC1A SMC4 SMC6 SMG1 SMNDC1 SMOX SMPD2 SMS SMYD2 SNCAIP SNF8 SNRNP25 SNRNP70 SNRPA1 SNRPB SNRPD1 SNRPE SNRPF SNW1 SNX11 SNX13 SNX17 SNX24 SNX6 SNX7 SOCS2 SOD2 SON SORBS3 SOS1 SOWAHC SOX12 SOX4 SP2 SP3 SPACA9 SPAG7 SPATA2 SPATA20 SPATS2 SPCS1 SPDL1 SPEG SPEN SPG21 SPIDR SPINT1 SPN SPON2 SPR SPRED2 SPRYD7 SPSB3 SPTAN1 SPTBN5 SQSTM1 SRD5A1 SRP54 SRP72 SRPRB SRRM1 SRRM2 SRSF3 SRSF6 SS18 SS18L1 SS18L2 SSBP1 SSNA1 SSR1 SSRP1 SSX7 ST14 ST6GAL1 ST7 STAB1 STAM2 STAMBP STAP1 STAU2 STEEP1 STK24 STK25 STK39 STMN1 STMN4 STUB1 STX10 STX4 STX8 STXBP2 STYK1 SUB1 SUCLG2 SUGCT SULF1 SULT1A1 SULT1A2 SUN1 SUOX SUPT16H SUPT3H SUPT6H SUPV3L1 SURF2 SUV39H1 SUV39H2 SUZ12 SV2A SYNGR2 SYNM SYPL1 SYT5 TACC3 TAF10 TAF1A TALDO1 TANC2 TARDBP TARS1 TATDN2 TBC1D1 TBC1D16 TBC1D2B TBCE TBP TBX3 TCAF1 TCEA1 TCEA2 TCERG1 TCF7L1 TCP11L1 TEDC2 TEF TENM3 TENT4A TERF1 TERF2IP TES TESK1 TET3 TFB2M TFDP1 TFIP11 TGDS TGFA TGFB1I1 TGFB2 TGFB3 TGM2 THAP10 THAP11 THAP12 THAP4 THBS1 THEMIS2 THRA THSD7A THTPA TIA1 TIE1 TIMELESS TIMM9 TIMP4 TINF2 TIPARP TIPIN TIPRL TJAP1 TJP3 TKT TLCD3A TLE1 TLK2 TLR3 TLR7 TM6SF1 TM9SF3 TM9SF4 TMCO1 TMED10 TMED2 TMEM109 TMEM123 TMEM177 TMEM187 TMEM231 TMEM248 TMEM258 TMEM259 TMEM35A TMEM39A TMEM43 TMEM50A TMEM94 TMEM97 TMEM9B TMT1A TMX1 TMX2 TNFRSF10B TNFRSF11A TNFRSF21 TNIP1 TNK1 TNKS TNMD TNN TNNI3 TNS2 TOLLIP TOM1L2 TOMM22 TOMM34 TOMM70 TOP1 TOP2A TOP3A TOR1A TOR1AIP1 TOR3A TP53 TP53BP1 TP53I11 TPCN1 TPGS2 TPI1 TPM1 TPRA1 TPRKB TPX2 TRA2B TRAF3 TRAF3IP2 TRAK2 TRAPPC10 TRAPPC12 TRAPPC14 TRAPPC3 TRAPPC9 TRIAP1 TRIB3 TRIM15 TRIM21 TRIM25 TRIM27 TRIM28 TRIM31 TRIM38 TRIM45 TRIM46 TRIM5 TRIP11 TRMT112 TRMT1L TRMT2A TRMT61A TRNAU1AP TRO TROAP TRPC4 TRPC6 TRPM2 TRPV2 TSC22D4 TSEN34 TSGA10 TSLIG3A TSNAX TSPAN14 TSPAN2 TSPAN3 TSPAN4 TSPAN5 TSPAN6 TSPAN8 TSPAN9 TSR1 TSR2 TSSC4 TTC13 TTC4 TTK TTPAL TTYH1 TUBA1A TUBA4A TUBB TUBB3 TUBB4B TUBB6 TWF2 TXLNA TXN TXNDC9 TXNL4A TXNRD1 TYMS U2AF2 U2SURP UAP1 UAP1L1 UBA2 UBA5 UBB UBE2A UBE2C UBE2J1 UBE2L3 UBE2L6 UBE2M UBE2Q1 UBE2S UBE2V2 UBE3C UEVLD UFC1 UGCG UGDH ULK1 UMPS UNC119B UNC13A UNC93A UNG UPF1 UQCR10 UQCRQ URB2 UROS USP1 USP20 USP22 USP24 USP33 USP34 USP48 USP7 UTP11 UTP3 UVRAG UXS1 UXT VAPB VAT1 VCAN VDAC1 VDAC3 VGF VIL1 VIP VNN1 VOPP1 VPS26A VPS35 VRK1 VSIG10 VWA1 WAC WASHC4 WASL WDR1 WDR12 WDR18 WDR45 WDR47 WDR6 WDR74 WFS1 WIZ WNT4 WNT7A WRAP73 WSB2 WWTR1 XBP1 XDH XPNPEP2 XPO1 XPO4 XPO7 XYLT1 XYLT2 YBX1 YBX3 YIPF1 YIPF4 YOD1 YTHDF2 YWHAZ YY1 ZBED1 ZBED2 ZBTB14 ZBTB17 ZBTB32 ZBTB33 ZBTB38 ZBTB40 ZC3H11A ZC3H13 ZC3H14 ZCCHC24 ZDHHC13 ZDHHC18 ZDHHC24 ZDHHC6 ZFHX2 ZFHX4 ZFR2 ZHX2 ZKSCAN3 ZMYM1 ZMYM5 ZNF10 ZNF132 ZNF136 ZNF140 ZNF154 ZNF174 ZNF189 ZNF195 ZNF197 ZNF212 ZNF219 ZNF225 ZNF235 ZNF250 ZNF266 ZNF276 ZNF282 ZNF302 ZNF331 ZNF334 ZNF343 ZNF354A ZNF395 ZNF423 ZNF442 ZNF446 ZNF45 ZNF451 ZNF473 ZNF500 ZNF506 ZNF532 ZNF550 ZNF557 ZNF606 ZNF609 ZNF654 ZNF672 ZNF710 ZNF768 ZNF783 ZNF821 ZNHIT1 ZNHIT3 ZSCAN9

Column: Table1.XLSX-target_module_dn_symbol-Unnamed_44
Caption: Click here for additional data file
Genes (2304): AACS AARS1 ABCA7 ABCC1 ABCD1 ABHD11 ABHD6 ABL1 ABLIM3 ACACA ACAD10 ACAT2 ACBD3 ACE ACKR1 ACLY ACO2 ACOT7 ACOT9 ACP6 ACTA2 ACTB ACTL6B ACTN4 ACTR2 ACVR1 ACVRL1 ADAM10 ADAM8 ADAMTS6 ADAMTS8 ADAMTSL2 ADCY6 ADD1 ADD3 ADGRE2 ADGRE5 ADGRF5 ADGRG1 ADH1C ADH5 ADI1 ADM2 ADNP2 ADRA2A ADTRP AFF1 AFG3L2 AGBL2 AGFG1 AGL AGO3 AGPAT1 AGRN AGTPBP1 AHI1 AIRIM AK1 AK4 AKAP10 AKAP11 AKAP17A AKR1A1 AKR1C3 AKR7A2 ALAS1 ALDH18A1 ALDH1A1 ALDH1L1 ALDH7A1 ALDOC ALKBH1 ALOX5 ALOXE3 AMD1 AMDHD2 AMMECR1 AMOT AMT ANAPC15 ANG ANGPTL4 ANGPTL7 ANKEF1 ANKH ANKMY1 ANKRD11 ANKRD46 ANP32A ANP32B ANP32E ANXA10 ANXA4 ANXA5 ANXA6 ANXA7 ANXA9 AOC2 AP1AR AP1S1 AP2B1 AP2S1 AP3D1 AP3S1 AP5Z1 APOBR APOL3 APOL6 APPBP2 APRT APTX AQP4 ARAP3 ARF4 ARF6 ARFGAP1 ARFGAP2 ARFIP2 ARG2 ARHGAP11A ARHGAP12 ARHGAP24 ARHGAP32 ARHGAP35 ARHGDIB ARHGEF10 ARHGEF11 ARHGEF2 ARID5A ARL6IP1 ARL6IP4 ARL6IP5 ARMC9 ARMCX4 ARMH3 ARNT2 ARPC5L ARPP19 ARRB1 ARRB2 ARSA ASCC1 ASCC3 ASF1B ASH2L ASPM ASS1 ATF1 ATF2 ATF5 ATF6 ATG12 ATG13 ATMIN ATP10B ATP11A ATP1B1 ATP2B3 ATP5F1B ATP5F1C ATP5IF1 ATP5MC1 ATP5MC2 ATP5MC3 ATP5MJ ATP6V0E1 ATP6V0E2 ATP6V1D ATP6V1E1 ATP6V1F ATP8A1 ATP8B2 ATPAF2 ATRAID ATRNL1 AURKA AVL9 B3GAT3 B4GALNT1 B4GALT3 B4GALT7 BACH2 BAD BAG3 BAG6 BANF1 BANK1 BARX2 BBIP1 BBS9 BCAM BCAN BCAR3 BCAT2 BCL11A BCL2L11 BCL2L13 BCL7B BCL7C BCLAF1 BCS1L BEAN1 BECN1 BEND5 BET1 BEX4 BIRC5 BLCAP BLMH BLVRB BMI1 BMPR2 BMS1 BNIP3L BORA BRCA1 BRD3 BRD3OS BRF1 BRIP1 BRPF1 BRWD1 BST2 BTBD8 BTF3 BTN2A1 BTN2A2 BTRC BUB1B BUB3 BUD23 BZW2 C10orf88 C12orf43 C14orf132 C1QBP C1QL1 C1orf116 C1orf50 C2CD5 C3AR1 C4BPA C5orf15 C6orf47 CA11 CA4 CACFD1 CACNA1C CACNB3 CACNG2 CACNG4 CACTIN CALML3 CALU CALY CAMK1 CAMK1D CAMK1G CAMSAP2 CAMTA2 CANT1 CAP1 CAPN11 CAPN15 CAPNS1 CAPRIN1 CAPZA2 CARD10 CARD9 CARM1 CARTPT CASC3 CASK CASP10 CASP8 CAST CAV1 CBLC CBS CBX3 CBX5 CCDC102B CCDC25 CCDC51 CCDC81 CCDC86 CCHCR1 CCNA2 CCNB1 CCNB2 CCND1 CCND2 CCND3 CCNF CCNG2 CCR5 CCS CCT2 CCT3 CCT6A CCT7 CD151 CD180 CD226 CD247 CD320 CD37 CD5 CD53 CD59 CD7 CDA CDADC1 CDC123 CDC14A CDC20 CDC25A CDC25B CDC42EP1 CDC42EP3 CDC42EP4 CDC42SE1 CDC7 CDCA3 CDCA8 CDH13 CDH8 CDHR1 CDIP1 CDK1 CDK18 CDK2AP1 CDK2AP2 CDK4 CDKL2 CDKL3 CDKN1A CDKN2D CDKN3 CDR2 CDS2 CDYL CEBPB CEMIP2 CENPA CENPF CENPQ CENPU CEP170 CEP57 CEP68 CEP72 CEP83 CERS4 CETN3 CFAP46 CHAC1 CHAF1B CHD5 CHD9 CHERP CHKB CHMP2A CHMP3 CHMP4A CHMP7 CHST1 CHST15 CHUK CIAO3 CIRBP CKAP2 CKAP4 CKAP5 CKLF CKS1B CKS2 CLCF1 CLCN7 CLDN18 CLDN4 CLDN5 CLEC10A CLIC4 CLINT1 CLK2 CLK3 CLP1 CLSTN1 CLSTN3 CLTA CLTC CMA1 CMC2 CMTM6 CNDP2 CNIH1 CNKSR1 CNNM1 CNOT2 CNOT7 CNP CNTN1 COA1 COA3 COASY COG2 COL1A2 COL4A2 COL6A2 COL7A1 COL8A2 COLEC11 COLGALT1 COPB1 COPB2 COPE COPS6 COPS7B COPS8 COPZ1 COQ10B COQ4 COQ9 COTL1 COX11 COX15 COX16 COX17 COX5A COX6C COX7A2 COX7C COX8A CPE CPEB1 CPLANE1 CPM CPNE3 CPSF4 CRABP2 CRK CRLF3 CROCC CRTAP CRY2 CRYAB CRYZ CSE1L CSGALNACT2 CSK CSNK1A1 CSNK1D CSNK1G2 CSPG5 CSPP1 CSRP1 CST3 CTC1 CTDNEP1 CTNND1 CTPS1 CTR9 CTSD CTSH CTSL CUL2 CUL4A CUL7 CWF19L1 CXADR CXCL9 CXCR2 CXCR6 CXXC4 CYBA CYP19A1 CYP2C9 CYP2D6 CYP39A1 CYP3A5 CYP46A1 CYP4B1 CYP4F11 DAAM1 DAAM2 DAG1 DAGLA DARS1 DARS2 DAZAP1 DBF4 DBF4B DBP DBT DCAF4 DCHS1 DCK DCTD DCTN3 DCTN6 DDAH1 DDHD2 DDI2 DDX11 DDX19A DDX39A DDX3Y DDX42 DDX46 DDX47 DDX50 DDX54 DDX56 DECR2 DEK DELE1 DENND1B DENND2A DENND2D DENR DESI1 DHCR24 DHCR7 DHFR DHRS9 DHTKD1 DHX9 DIAPH1 DIPK1A DIRAS2 DIXDC1 DLD DLGAP5 DLK2 DMAC2 DNAAF2 DNAAF5 DNAI2 DNAJA3 DNAJB1 DNAJB14 DNAJB6 DNAJC1 DNAJC17 DNAJC3 DNAJC6 DNAJC8 DNM1L DNMT3A DNPH1 DNTTIP2 DOCK1 DOCK4 DOCK6 DPF1 DPH2 DPY19L1 DRAP1 DRC11 DROSHA DSCAM DTWD1 DTX3 DUS2 DUSP11 DUSP8 DVL3 DYM DYNLRB1 DYRK2 EAPP EBNA1BP2 EBP ECH1 ECHDC1 ECHS1 ECI1 ECPAS EDF1 EDN1 EEF1A2 EEF1D EFCAB11 EFEMP2 EFNB1 EFNB3 EFS EHF EHMT2 EIF1 EIF1B EIF2AK3 EIF2D EIF2S2 EIF3H EIF3I EIF4A1 EIF4B EIF4EBP1 EIF4G1 EIF5 EIF6 ELAC2 ELF3 ELK1 ELOVL6 ELP1 ELP5 EMC6 EMC7 EMC8 EMC9 EMCN ENDOD1 ENOPH1 ENOSF1 ENTPD1 ENTREP2 ENY2 EPHA4 EPHB1 EPN3 EPRS1 ERBB2 ERCC3 ERCC6L ERG ERH ERMAP ERN1 ERO1A ERO1B ERP29 ESPL1 ETFB ETV3 ETV4 ETV6 ETV7 EVC EXOC2 EXOSC4 EXOSC9 EXPH5 EXT1 EXT2 F12 F3 F8 FABP5 FADS2 FADS3 FAM107A FAM120A FAM131A FAM168B FAM174C FAM216A FAM222B FANCI FBL FBLN1 FBLN2 FBXL7 FBXO2 FBXO21 FBXO28 FBXO46 FBXO7 FBXW2 FCER1G FCGR2C FCHO1 FCRL2 FDFT1 FEZF2 FFAR3 FGF12 FGF9 FGFBP1 FGFR2 FGR FHL5 FHOD1 FIBP FICD FIG4 FILIP1L FIS1 FKBP15 FKBP1A FKBP3 FKTN FLII FLNC FLOT2 FOSL1 FOXC1 FOXJ3 FOXM1 FOXN1 FOXN3 FOXO3 FOXO4 FPR3 FRG1 FRMPD1 FRZB FSTL1 FTL FTSJ1 FUBP3 FUCA1 FUT1 FUT3 FUT8 FUT9 FYCO1 FZD10 FZD6 FZD9 FZR1 G3BP1 G3BP2 GAA GABPB1 GABRA1 GABRA4 GABRB1 GABRG3 GAGE1 GAL3ST4 GALE GALNT1 GALNT10 GAPVD1 GATD3 GCA GCLC GDAP1 GDAP2 GDF10 GDF15 GDI2 GET1 GFI1 GFRA2 GFUS GGCT GGNBP2 GHR GID4 GID8 GINS2 GINS3 GJA1 GJA5 GJB1 GJC1 GLB1 GLB1L GLRX GMDS GMIP GNA11 GNA14 GNAI2 GNAS GNB1 GNB5 GNE GNG10 GNG3 GNL2 GNPDA1 GNPTAB GNRH1 GOLGA1 GOLGA7 GOLT1B GPATCH8 GPBP1L1 GPC5 GPI GPN3 GPR143 GPR157 GPR3 GPRASP3 GPS1 GPSM3 GPX1 GRAP GRB10 GRB14 GRB2 GRB7 GREB1L GREM1 GRHL2 GRIA2 GRIA4 GRIK4 GRIK5 GRIN2C GRINA GRK6 GRSF1 GRTP1 GSK3A GSR GSS GSTA3 GSTM5 GTF2B GTF2F2 GTF2H1 GTF3A GTF3C3 GTPBP2 GTPBP4 GTPBP8 GYS2 H1-2 H2AC13 H2AC6 H2AX H2AZ1 H2BC12 H2BC5 H2BC9 HACD3 HADH HAPLN2 HARS1 HAT1 HAUS4 HAUS5 HBEGF HCFC1 HDAC2 HDAC3 HDDC2 HDLBP HECA HERC3 HERC4 HERC6 HGSNAT HIC2 HIF1A HIGD1A HILPDA HIP1 HIRIP3 HIVEP1 HK1 HLA-B HLCS HLTF HMG20B HMGA2 HMGB1 HMGCR HMGCS1 HMGN3 HMMR HNRNPAB HNRNPH1 HNRNPK HNRNPL HNRNPM HNRNPUL1 HOXB7 HOXC11 HOXD11 HPRT1 HPS1 HPSE HRAS HRH3 HS6ST1 HSD17B10 HSD17B11 HSF2 HSP90AA1 HSPA4 HSPA8 HSPA9 HSPB1 HSPD1 HSPH1 HTATSF1 HTT IARS1 IARS2 ICAM4 ICE1 ICE2 ICMT ICOSLG ID4 IDE IDH2 IDI1 IDO1 IDS IER3 IER5 IFIH1 IFITM2 IFNAR1 IFT81 IGF1 IGF1R IGF2BP2 IGFBP6 IGFBP7 IGSF9B IKZF3 IL10 IL1A IL1RN IL36R IL36RN IL3RA IL4R ILK ILRUN IMP3 IMPA1 IMPA2 IMPDH2 ING4 INHBA INPP1 INTS13 INTS14 INTS15 INTS5 IP6K2 IPO7 IPO9 IQSEC3 IRS2 ISG20L2 ISOC1 ISOC2 IST1 ITCH ITGA9 ITGAE ITGAM ITGB1BP1 ITGB2 ITGB5 ITGB7 ITM2C ITPKB IZUMO4 JADE1 JHY JMJD4 JMJD6 JOSD1 JPT1 JTB JUN KANK3 KANSL1L KARS1 KAT2A KAT5 KAT7 KCNH2 KCNH6 KCNJ2 KCNJ9 KCNK10 KCNK12 KCNK5 KCNMB1 KCNQ2 KCTD14 KCTD15 KCTD2 KCTD3 KDELR2 KDM1A KDM5C KDM6B KDSR KHDRBS1 KHSRP KIAA0930 KIF11 KIF14 KIF18A KIF18B KIF20A KIF20B KIF21B KIF2C KIF4A KIRREL1 KITLG KLC1 KLF10 KLF8 KLHL22 KLHL24 KLHL4 KLHL7 KLK10 KLK11 KLRC3 KLRG1 KPNA2 KPNA5 KRT10 KRT14 KRT18 KRT32 KRT75 LAG3 LAIR1 LAMB4 LAMP1 LANCL1 LANCL2 LAP3 LARP1 LARP7 LARS1 LBR LCAT LCK LDHB LGALS1 LGALS8 LIG1 LILRB5 LIMD1 LIMS1 LIN7A LLGL1 LMAN1 LMBR1L LMCD1 LMTK2 LONP1 LPAR6 LPGAT1 LRBA LRCH3 LRFN3 LRIG1 LRP10 LRPAP1 LRRC1 LRRC8E LSM2 LSM3 LSM4 LSM5 LSM6 LSM7 LSM8 LSR LST1 LXN LY6G6C LYPLA1 MACF1 MACIR MACO1 MAD1L1 MAD2L1 MAGED2 MAGT1 MAML1 MAN1B1 MAN2A2 MAN2B1 MAP1A MAP1LC3B MAP1S MAP2 MAP2K2 MAP2K3 MAP2K7 MAP3K11 MAP3K2 MAP3K7CL MAP3K9 MAP4K4 MAP6D1 MAPK1 MAPK7 MAPK8 MAPK8IP2 MAPK8IP3 MAPK9 MAPRE3 MARCKSL1 MAST1 MAST2 MATN2 MAU2 MBNL1 MBNL2 MBTD1 MC4R MCM10 MCM3 MCM4 MCM5 MCM6 MCPH1 MCUB MCUR1 MDH2 MDK ME2 MECP2 MED1 MED14 MED16 MED22 MED25 MELK MEST MFAP2 MFN2 MGAT2 MGMT MGST2 MICA MICU1 MID1IP1 MIF MINDY2 MINPP1 MIS18A MKNK1 MKNK2 MKRN2 MLEC MLLT10 MLLT11 MLST8 MLX MMACHC MMP15 MMP2 MMP27 MORF4L2 MPG MPHOSPH6 MPP1 MPST MRC2 MRFAP1L1 MRPL12 MRPL17 MRPL19 MRPL23 MRPL3 MRPL33 MRPL4 MRPL42 MRPL46 MRPL58 MRPS11 MRPS12 MRPS15 MRPS16 MRPS2 MRPS27 MRPS28 MRPS33 MRPS7 MRTO4 MSH2 MSH6 MSN MT3 MTA1 MTAP MTCH2 MTFR1 MTHFD1 MTHFD2 MTIF2 MTMR12 MTMR4 MVD MX2 MXD4 MXRA5 MYC MYCBP MYH9 MYL5 MYL9 MYO16 MYO6 MYOC MYOF MZB1 MZF1 MZT2A N4BP2L1 N4BP2L2 N4BP3 NAA50 NAAA NAALAD2 NACA NAMPT NAPA NARS2 NAT10 NBEA NBN NCAPG NCAPH NCBP3 NCF4 NCOA3 NDC1 NDC80 NDUFA3 NDUFA8 NDUFB1 NDUFB3 NDUFB4 NDUFB6 NEB NECAP1 NECTIN1 NECTIN3 NEFM NEK2 NELFB NELFCD NELFE NEMP1 NENF NET1 NEUROD2 NF2 NFE2 NFKB1 NFKB2 NFKBIA NFKBIB NGDN NGFR NHERF2 NHP2 NID1 NINJ2 NIPA2 NIPSNAP1 NISCH NIT2 NKIRAS2 NKX3-1 NLE1 NMB NME3 NME4 NME6 NME7 NNMT NOLC1 NONO NOP14 NOP56 NOSIP NOTCH4 NPAT NPDC1 NPEPL1 NPL NPLOC4 NQO1 NR1H3 NR2C2 NR2F6 NR3C1 NR5A2 NR6A1 NRBF2 NRCAM NRDC NRDE2 NRIP1 NRL NRTN NRXN3 NSMF NT5C2 NT5E NTF3 NTHL1 NUCB2 NUCKS1 NUCLEOLIN NUDC NUDCD3 NUDT1 NUMA1 NUP133 NUP153 NUP43 NUP50 NUP54 NUP58 NUP62 NUP85 NUP88 NUP93 NVL NXN OAZ2 OGA OIP5 OMG OPCML OR10H3 OR12D2 OR12D3 ORAI2 ORC1 ORC3 ORM1 ORMDL2 OSMR OTUB1 OVOL1 OXA1L OXLD1 OXSM OXSR1 OXTR P2RX5 PA2G4 PABPC4 PACC1 PACRG PADI2 PAFAH1B3 PAFAH2 PAICS PAIP1 PAK1IP1 PAK4 PALS1 PARP1 PARP2 PATZ1 PBK PCBD1 PCBP4 PCCB PCDH7 PCDHB6 PCDHGA3 PCGF2 PCGF3 PCLAF PCLO PCM1 PCMT1 PCNA PCNP PCNX1 PCSK1 PCYOX1L PCYT1B PDE6B PDGFRB PDIA2 PDLIM3 PDPR PDS5A PDSS1 PDZD2 PEBP1 PELO PEMT PEPD PEX10 PEX14 PEX5 PFAS PFN1 PGAM1 PGAP3 PGAP4 PGBD5 PGD PGGHG PGK1 PGLYRP4 PGM1 PGM5 PGPEP1 PGRMC1 PHB2 PHC1 PHC3 PHF10 PHF7 PHGDH PHKA2 PHKG1 PHLDA1 PI4K2A PI4KA PIAS2 PICK1 PIERCE1 PIGF PIGP PIGQ PIK3C2G PIK3CA PIK3R5 PIM1 PIN1 PIN4 PIP4K2B PIP5K1A PITRM1 PKMYT1 PKN1 PKN2 PKNOX1 PLA2G15 PLA2G4A PLA2G6 PLAG1 PLAU PLCB1 PLCB2 PLCG1 PLCH2 PLEKHA2 PLEKHG3 PLEKHG6 PLEKHM1 PLEKHO1 PLEKHO2 PLIN2 PLK1 PLOD2 PLS1 PLXNA1 PLXNA3 PMAIP1 PMF1 PMS1 PNMA1 PNMA2 PNO1 PNP PNPO PNRC1 PODXL PODXL2 POF1B POGZ POLA2 POLD2 POLE2 POLE3 POLR1D POLR2I POLR3B POLR3C POLR3F POMGNT1 PON3 POP4 POU2AF1 PPA1 PPARA PPAT PPDPF PPIA PPID PPM1F PPM1G PPOX PPP1CA PPP1R10 PPP1R14B PPP1R37 PPP2R1A PPP2R2A PPP2R3A PPP2R3C PPP2R5A PPP6R2 PRAMEF10 PRCP PRDX1 PRDX3 PRDX4 PRELID3A PRELID3B PRIM1 PRKAA2 PRKACA PRKAG2 PRKCB PRKCG PRKRA PRMT2IP PRMT3 PRPF18 PRPF38B PRPF4 PRPH2 PRPS2 PRR7 PRRG2 PRSS16 PRSS21 PRSS23 PRUNE2 PRX PSD3 PSEN2 PSIP1 PSMA3 PSMA6 PSMA7 PSMB1 PSMB2 PSMB3 PSMB4 PSMB5 PSMB7 PSMB8 PSMC1 PSMC2 PSMD11 PSMD13 PSMD2 PSMD3 PSMD4 PSMD9 PSME1 PSME2 PSME3 PSMG1 PTBP1 PTGES3 PTGS2 PTMA PTMS PTP4A2 PTPA PTPN11 PTPN12 PTPN13 PTPRA PTPRC PTPRD PTPRF PTPRK PTPRO PUF60 PUM1 PUM3 PUS1 PUS3 PWP1 PXDN PXMP4 PXN PYCARD PYROXD1 QTGAL QTRT1 R3HCC1L R3HDM4 RAB11B RAB11FIP2 RAB1B RAB20 RAB21 RAB23 RAB25 RAB5C RAB5IF RAB8A RABAC1 RABEPK RABGAP1 RABL3 RAC3 RACGAP1 RACK1 RAD51AP1 RAD51B RAD52 RAE1 RALGPS2 RAN RANBP10 RANBP2 RANBP9 RAP2B RAPGEF5 RARG RASA1 RASA2 RASGRP3 RASSF7 RBBP4 RBBP7 RBFOX2 RBM15 RBM34 RBM41 RBM42 RBM6 RCAN2 RCC1L RCN1 RCN3 RDH11 REEP4 REEP5 RENBP RER1 RETREG3 REV1 RFC2 RFC3 RFC4 RFC5 RFNG RFWD3 RGCC RGN RGS11 RGS12 RHOA RIC3 RIGI RIPK1 RIPK2 RITA1 RMDN1 RNASEH2A RND3 RNF103 RNF14 RNF187 RNF220 RNF31 RNF39 RNF44 RNF5 RNF6 RNMT RNPEP RNPS1 RORA RPA1 RPA3 RPAP2 RPIA RPL12 RPL13A RPL14 RPL15 RPL23A RPL26 RPL27A RPL30 RPL31 RPL32 RPL35A RPL36 RPL4 RPL41 RPL7A RPLP0 RPLP1 RPLP2 RPN1 RPN2 RPS12 RPS13 RPS14 RPS15A RPS25 RPS27 RPS27A RPS4X RPS4Y1 RPS6 RPS6KA1 RPS6KA4 RPS6KA5 RPS8 RPSA RRAS RRM1 RRP15 RRP1B RRP7A RSAD1 RSF1 RSRC2 RTCB RTL8A RTL8C RTN1 RTN3 RTN4 RTRAF RUFY1 RUVBL2 RWDD1 S100A11 S100A13 S100A2 S100A4 SAC3D1 SACM1L SACS SALL2 SAMD9 SAMM50 SAR1A SARAF SART1 SAYSD1 SBNO1 SCAF8 SCAMP2 SCAND1 SCARB1 SCCPDH SCD SCG5 SCGB1D2 SCN4A SCNM1 SCNN1D SCRIB SCRN1 SDC1 SDF2 SDF2L1 SDF4 SDHA SDHAF1 SDHB SDHC SEC23A SEC23IP SEC24A SEC24C SEC61G SECISBP2 SECISBP2L SEH1L SEL1L SEMA4A SENP3 SEPHS1 SERF2 SERINC3 SERP1 SERPINB5 SERPINB8 SERPINE2 SERTAD3 SETD1A SF1 SF3A1 SF3A2 SF3A3 SF3B3 SF3B5 SFXN1 SGCD SGK1 SH2B2 SH3BGRL SH3GLB1 SH3TC1 SHANK2 SHB SHLD2 SHMT1 SHMT2 SHOC2 SIDT1 SIGLEC9 SIL1 SIRT6 SKIC3 SKP1 SLC11A2 SLC14A2 SLC15A2 SLC16A3 SLC16A4 SLC17A5 SLC1A5 SLC25A13 SLC25A15 SLC25A17 SLC25A20 SLC25A28 SLC25A36 SLC25A6 SLC26A6 SLC27A6 SLC28A3 SLC29A3 SLC2A10 SLC2A11 SLC2A3 SLC2A6 SLC35B1 SLC37A4 SLC38A10 SLC38A12 SLC38A7 SLC39A1 SLC39A6 SLC4A3 SLC52A1 SLC67A1 SLC6A2 SLC6A8 SLC7A1 SLC7A4 SLC7A5 SLC9A2 SLCO2A1 SLCO3A1 SLIRP SMARCD2 SMARCD3 SMARCE1 SMC2 SMC3 SMC4 SMCHD1 SMG6 SMG7 SMNDC1 SMOX SMYD5 SNAPC1 SNAPC4 SNAPC5 SNF8 SNPH SNRNP25 SNRPC SNRPD1 SNRPF SNUPN SNW1 SNX10 SNX13 SNX17 SNX19 SNX27 SNX5 SOD1 SOD2 SORBS2 SORCS3 SOX13 SOX4 SP140 SPAG5 SPAG7 SPAG9 SPATA20 SPATA7 SPCS1 SPDL1 SPEG SPEN SPOCK3 SPOP SPR SPRY1 SPTB SPTLC2 SQSTM1 SRD5A1 SREBF1 SREBF2 SRSF3 SRSF7 SSR2 ST7 ST8SIA3 STAMBP STAP1 STAR STAT5A STIM1 STK10 STK17A STK24 STK25 STMN4 STOM STOML1 STOML2 STRAP STRN3 STUB1 STX7 STXBP5L STXBP6 STYK1 STYXL1 SULT1A1 SULT4A1 SUPV3L1 SUSD4 SUZ12 SYNC SYNGR1 SYNJ1 SYNM SYNPO SYP SYPL1 SYT13 SYT5 SZRD1 TAB2 TAC1 TACC3 TAF1A TAF4 TALDO1 TAP2 TARS1 TAS2R16 TASOR TATDN2 TBC1D10B TBC1D16 TBC1D17 TBC1D22A TBC1D31 TBCA TBCC TBL3 TBP TBR1 TBX1 TBX5 TBX6 TCEA1 TCEAL2 TCEAL4 TCERG1 TCF20 TCF21 TCL1A TCN1 TCTN3 TDG TDP1 TDRKH TEAD3 TECR TEFM TENT4A TERF1 TES TESK1 TESK2 TET3 TEX261 TEX30 TFAP2A TFAP2C TFB2M TFDP1 TFPI2 TGFA TGFB3 TGIF1 THADA THBS1 TIA1 TIMM10 TIMM13 TIMM17A TIMM17B TIMM23 TIMM50 TIMM9 TIMP2 TINF2 TIPIN TK2 TKT TLCD3A TLE1 TLE2 TLR2 TM2D1 TM2D3 TM9SF2 TM9SF3 TM9SF4 TMCO1 TMCO6 TMED1 TMED10 TMED2 TMED3 TMEM100 TMEM109 TMEM14A TMEM158 TMEM176B TMEM177 TMEM222 TMEM223 TMEM231 TMEM260 TMEM43 TMEM50A TMEM53 TMEM94 TMEM97 TMPO TMPRSS3 TMX1 TMX4 TNFAIP1 TNFRSF10D TNFRSF12A TNFRSF14 TNFRSF21 TNIP1 TNPO3 TOB2 TOGARAM1 TOMM20 TOMM34 TOMM70 TOP1 TOP2A TOP3B TOR1A TP53 TP53BP2 TP53I3 TPI1 TPM1 TPMT TPST2 TPX2 TRADD TRAF1 TRAF4 TRAK2 TRAP1 TRAPPC3 TREM2 TREX2 TRHDE TRIAP1 TRIB1 TRIM13 TRIM15 TRIM28 TRIM3 TRIM37 TRIM46 TRIM62 TRIM9 TRIP11 TRIP12 TRIP13 TRIP4 TRIT1 TRMO TRMT1L TRMT2B TROAP TRPC6 TSHZ2 TSPAN14 TSPAN15 TSPAN3 TSPAN31 TSPAN4 TSPOAP1 TSPYL5 TTC23 TUBA4A TUBB TUBB3 TUBB4A TUBB6 TUBG1 TUBGCP4 TUFM TUFT1 TUT4 TUT7 TWIST1 TXLNG TXN TXNDC15 TXNDC9 TXNRD1 TYK2 TYMS UAP1L1 UBA3 UBA5 UBA52 UBE2B UBE2C UBE2M UBE2S UBE2V2 UBE2Z UBE3C UBR4 UBR7 UBXN2B UBXN6 UCN UGCG UGDH UMPS UNC13A UPF1 UPF3A UQCR10 UQCRC1 UQCRFS1 UQCRQ URB1 URI1 URM1 USF2 USP11 USP2 USP22 USP48 USP5 USP7 UTP20 UVRAG VAC14 VAMP5 VAPA VASH1 VASP VAT1 VAV1 VCL VCP VDAC2 VEGFA VEZF1 VGLL4 VIM VIPAS39 VIPR1 VLDLR VPS13B VPS13C VPS4A VRK1 VTI1B VTN WARS1 WASHC3 WASHC4 WASL WBP4 WDR1 WDR25 WDR26 WDR45 WDR91 WDTC1 WFDC1 WFS1 WRAP53 WSB2 WWOX WWTR1 XPO1 XRCC5 YAP1 YARS1 YBX3 YES1 YIPF3 YKT6 YLPM1 YME1L1 YOD1 YTHDF1 YWHAB YWHAE YWHAH YY1 ZBED5 ZBTB11 ZBTB17 ZBTB32 ZBTB38 ZBTB5 ZBTB7B ZC3H4 ZCCHC24 ZDHHC24 ZFAND6 ZFP36 ZFP36L1 ZFPM2 ZFR2 ZFYVE21 ZFYVE26 ZKSCAN8 ZMIZ2 ZMYND10 ZNF132 ZNF143 ZNF146 ZNF154 ZNF16 ZNF185 ZNF200 ZNF212 ZNF222 ZNF225 ZNF232 ZNF236 ZNF281 ZNF318 ZNF329 ZNF337 ZNF34 ZNF394 ZNF395 ZNF408 ZNF415 ZNF428 ZNF430 ZNF44 ZNF440 ZNF45 ZNF451 ZNF460 ZNF467 ZNF500 ZNF506 ZNF536 ZNF580 ZNF592 ZNF593 ZNF614 ZNF623 ZNF652 ZNF667 ZNF675 ZNF688 ZNF711 ZNF75D ZNF771 ZNF79 ZNF804A ZNF821 ZNF93 ZNHIT2 ZNHIT3 ZNRD2 ZSCAN16 ZSWIM8 ZWINT
